Gene lists read by software from the paper's tables and supplementary files (Rummagene). Names were converted to human gene symbols, whatever the organism studied; row order is not kept.

Genes (22): GPR22, TEX261, LGR4, RPS6KA2, PEX19, FYCO1, IRGQ, KLF7, TAGLN, EXOC2, CLHC1, LTN1, ABITRAM, GEMIN4, ALMS1, SLC44A2, PTX3, STRIP1, C6orf132, SIAH1, OSMR, VPS52
Column: ncomms11636-s2.xlsx-B_Diff_Expressed_Genes-Supplementary_Table_1B_Statistically_significant_differentially_expressed_genes_between_tagged_and_non_tagged_cells
Caption: Supplementary Data 1RNA-Sequencing statistics

Paper: PMC4876456
